Gene lists read by software from the paper's tables and supplementary files (Rummagene). Names were converted to human gene symbols, whatever the organism studied; row order is not kept.

Genes (6): GAPDH, HK2, IGF2BP2, LDHA, PDK1, SLC2A1
Column: Table1.docx-2-Name

Paper: PMC12134386
